Paper: PMC12717635
Source: Rummagene, which extracts columns of genes from supplementary tables. Genes are given as human symbols even where the study used another organism, and not in the table's order.

Column: EJI-55-e70099.nxml-TABLE_1-Gene_name; EJI-55-e70099-s001.pdf-1-MOLECULE; EJI-55-e70099-s001.pdf-2-MOLECULE
Genes (13): GPR15, XCR1, CCR10, FPR2, GPR183, CCR9, C3AR1, LTB4R, F2RL1, CCR8, SSTR3, GPR26, CX3CR1
